Source: Rummagene, which extracts columns of genes from supplementary tables. Genes are given as human symbols even where the study used another organism, and not in the table's order.

Genes (21): BAX, BCL2A1, CD28, CD80, GATA3, HSF1, HSPA1A, IFNG, IL10, IL12B, IL1B, IL2, IL4, SELL, SLC6A4, TBX21, TGFB1, TLR2, TLR4, TNF, TPH1
Column: pone.0252474.s003.xlsx-Sheet1-Unnamed_2
Caption: **S1 Table**  Gene names and accession number, sequence and source of primers used for gene expression analysis.1Primer sequences were obtained from cited sources or were designed using Primer3 software (Input v.0.4.0) with sequences obtained from GenBank (http://www.ncbi.nlm.nih.gov/). Primer sequences are presented as 5’ to 3’ (forward) and 3’ to 5’ (reverse). All primer pairs displayed melting curves with a single peak, indicative of a pure, single amplicon, confirmed the specificity of the primer pair.(XLSX)  Click here for additional data file

Paper: PMC8177632
